Paper: PMC8596853
Source: Rummagene, which extracts columns of genes from supplementary tables. Genes are given as human symbols even where the study used another organism, and not in the table's order.

Column: 41586_2021_4103_MOESM4_ESM.xlsx-ST7-Unnamed_1
Caption: protein-coding gene in the genome. Towards that goal, the UK Biobank (UKB) Exome Sequencing Consortium**1**  This file contains Supplementary Tables 1–23
Genes (16): ABCG5 ANGPTL3 APOB APOC3 DBH IFIH1 IL33 MAP3K15 NHERF2 PCSK9 PDE3B PIEZO1 PRKRA SLC22A12 SLC27A3 ZNF229

Column: 41586_2021_4103_MOESM4_ESM.xlsx-ST11-Unnamed_1
Caption: protein-coding gene in the genome. Towards that goal, the UK Biobank (UKB) Exome Sequencing Consortium**1**  This file contains Supplementary Tables 1–23
Genes (131): ABCA1 ABCB11 ABCC3 ADH1B ADH1C AGER ALDH1L1 ALDH5A1 ALDOB ALOX15 ALPL ANGPTL3 ANGPTL4 ANGPTL7 ANGPTL8 ANK1 APOB APOC3 ARHGEF16 ASGR1 ASXL1 ATP11C AXL C2 CABIN1 CAPN1 CD36 CEBPE CETP CHEK2 CLNK CNNM1 CRP CSF2RB CST3 CST9L DBH DGKD DHCR7 DNMT3A EPB41 EPB42 EPX EXOC3L4 FAM234A FHOD3 FLG G6PC1 G6PC2 GATA5 GBGT1 GGT1 GIGYF1 GNB1 GOT1 GPLD1 GPT HAL HK1 HKDC1 HMCN1 HSPG2 IL17RA IL33 INSC INSR IRS1 JAK2 LDLR LIPC LIPG LPA LRP1 LRP2 MAMDC2 MAP3K15 MROH2A NBL1 NECTIN2 NFAT5 NHERF2 NPC1L1 NPHS1 NR1H3 NR1H4 OSGIN1 PCSK9 PDE3B PDZK1 PFKM PIEZO1 PKD1 PKHD1 PLA2G12A PLD1 PLIN1 POR RHAG RPL3L RRBP1 S1PR4 SAG SCARB1 SCUBE3 SEMA4G SH2B3 SH2D5 SHBG SLC22A12 SLC22A3 SLC25A45 SLC2A9 SLC30A8 SLC4A1 SLC5A2 SLC6A19 SLC7A9 SNX17 SPTA1 SPTB SRSF2 SYNJ2 TET2 TFR2 TMEM236 TTN USP40 XDH ZFAT ZNF229 ZNF234

Column: 41586_2021_4103_MOESM4_ESM.xlsx-ST12-Unnamed_2
Caption: protein-coding gene in the genome. Towards that goal, the UK Biobank (UKB) Exome Sequencing Consortium**1**  This file contains Supplementary Tables 1–23
Genes (128): ABCA1 ABCB11 ABCC3 ADH1B ADH1C AGER ALDH1L1 ALDH5A1 ALDOB ALOX15 ALPL ANGPTL3 ANGPTL4 ANGPTL7 ANGPTL8 ANK1 APOB APOC3 ARHGEF16 ASGR1 ASXL1 ATP11C AXL C2 CABIN1 CAPN1 CD36 CEBPE CETP CHEK2 CLNK CNNM1 CRP CSF2RB CST3 CST9L DBH DGKD DHCR7 DNMT3A EPB41 EPB42 EPX EXOC3L4 FAM234A FHOD3 FLG G6PC1 G6PC2 GATA5 GBGT1 GGT1 GIGYF1 GNB1 GOT1 GPLD1 GPT HAL HK1 HKDC1 HMCN1 HSPG2 IL17RA IL33 INSC INSR IRS1 JAK2 LDLR LIPC LIPG LRP1 LRP2 MAMDC2 MROH2A NBL1 NECTIN2 NFAT5 NHERF2 NPC1L1 NPHS1 NR1H3 NR1H4 OSGIN1 PCSK9 PDE3B PDZK1 PFKM PIEZO1 PKD1 PKHD1 PLA2G12A PLD1 PLIN1 POR RHAG RPL3L RRBP1 S1PR4 SAG SCARB1 SCUBE3 SEMA4G SH2B3 SH2D5 SHBG SLC22A12 SLC25A45 SLC2A9 SLC30A8 SLC4A1 SLC5A2 SLC6A19 SLC7A9 SNX17 SPTA1 SPTB SRSF2 SYNJ2 TET2 TFR2 TMEM236 TTN USP40 XDH ZFAT ZNF229 ZNF234

Column: 41586_2021_4103_MOESM4_ESM.xlsx-ST14-Unnamed_1
Caption: protein-coding gene in the genome. Towards that goal, the UK Biobank (UKB) Exome Sequencing Consortium**1**  This file contains Supplementary Tables 1–23
Genes (14): ANK1 ASXL1 ATM BRCA1 BRCA2 CALR DNMT3A IDH2 JAK2 PKD1 RUNX1 SPTB SRSF2 TET2

Column: 41586_2021_4103_MOESM4_ESM.xlsx-ST18-Unnamed_5
Caption: protein-coding gene in the genome. Towards that goal, the UK Biobank (UKB) Exome Sequencing Consortium**1**  This file contains Supplementary Tables 1–23
Genes (168): A1CF ABCA1 ABCA6 ABCB11 ABCB4 ABCG2 ABCG8 ACAN ACO1 ADAMTS10 ADAMTS17 ADAMTS3 AGER ALAS2 ALB ALOX15 ANGPTL3 ANGPTL4 ANGPTL8 ANK1 ANO5 ANTXR1 APOA1 APOB APOC3 ASGR1 ATR B4GALNT3 BAK1 C2CD4A CA1 CASR CAVIN2 CD36 CEBPE CETP CLDN10 CNNM4 COL21A1 COL6A1 CSF3R CUBN CXCL2 CXCR4 CYP24A1 DCT DGKD DHCR7 EGLN1 EGLN2 EIF2AK1 ELOVL7 ERCC4 EXOC3L4 FBN1 FCGRT FER FES FLG FLT3 GC GCK GCM2 GFI1B GHSR GMPR GP1BA GP1BB GPT HAL HK1 HMCN1 HMGA2 HNF1A HNF4A IFRD2 IGF1R IGF2BP2 IHH IL17RA IL33 INSC IQGAP2 IRS1 ITGA2B JAK2 KALRN KLHDC7B LCORL LDLR LIPC LIPG LPL LRP2 LRP5 LY75 MAP3K15 MARCHF8 MC1R MC4R MEGF6 MEPE MFRP MITF MPO NHERF1 NPC1L1 NPR3 OCA2 PAPPA PAPPA2 PCSK9 PDE3B PEAR1 PFKL PFKM PIEZO1 PLCD1 PLD1 PPARG PRSS56 PTPRH PTPRJ R3HDM4 RASA3 RPL3L RUNX1 S1PR4 SCARB1 SH2B3 SIGLEC1 SLC12A7 SLC22A2 SLC30A8 SLC34A1 SLC34A3 SLC45A2 SLC47A1 SLC4A1 SLCO1B1 SLFN14 SMAD6 SPTA1 SPTB SSTR5 SVEP1 SYNJ2 TBC1D2B TERT TET2 TFR2 TFRC TG THBS4 THPO TMPRSS6 TNFRSF13B TPCN2 TPM4 TTN TUBB1 TYR TYRP1 UGGT2 UGT1A1 WNT1 ZFAT ZNF12

Column: 41586_2021_4103_MOESM5_ESM.xlsx-SD2-Gene
Caption: variants and 3,994 health-related traits measured in participants in the UKB study (Supplementary Data **1**)  This file contains Supplementary Data 1–4. Data 1: List of 3,994 traits tested for association with rare variants in individuals of European ancestry from the UK Biobank cohort. Data 2: Summary statistics for 8,865 associations discovered in the analysis of individuals of European ancestry. Data 3: Summary statistics for 376 associations discovered in the analysis of individuals of African, East Asian or South Asian ancestries. Data 4: Summary statistics for the rare variants tested in this study along with GWAS Catalog accession IDs
Genes (562): A1CF ABCA1 ABCA3 ABCA6 ABCB10 ABCB11 ABCB4 ABCC10 ABCC2 ABCC3 ABCG2 ABCG5 ABCG8 ABTB1 ACAD10 ACAN ACAP3 ACO1 ACSF3 ACTN1 ACVR1C ACVRL1 ACY1 ADAMTS10 ADAMTS17 ADAMTS3 ADAMTS6 ADAMTSL4 ADCY3 ADH1B ADH1C AEBP1 AGER AHSP ALAS2 ALB ALDH1L1 ALDH5A1 ALDOB ALOX15 ALPL AMPD3 ANGPTL2 ANGPTL3 ANGPTL4 ANGPTL7 ANGPTL8 ANK1 ANKRD11 ANKRD12 ANO5 ANTXR1 APC APEH APOA1 APOA5 APOB APOC3 ARHGAP10 ARHGAP18 ARHGAP25 ARHGAP9 ARHGEF16 ASGR1 ASXL1 ATG4C ATM ATP11C ATR AXL B4GALNT3 BABAM2 BAK1 BIN2 BLTP1 BMP6 BORA BRAF BRCA1 BRCA2 BSN BTG2 BTN2A2 C2 C2CD4A CA1 CABIN1 CACNA1F CAD CALR CAPN1 CASP7 CASR CAVIN2 CCN1 CCNF CCR2 CCR3 CD36 CEBPE CEP350 CETP CGN CGNL1 CHD2 CHEK2 CHTF18 CKAP2L CLDN10 CLEC10A CLEC11A CLNK CLPX CLSPN CNNM1 CNNM3 CNNM4 CNPY2 CNTROB COL11A2 COL1A1 COL21A1 COL27A1 COL2A1 COL4A3 COL4A4 COL6A1 COL6A3 COL8A2 COQ8A CPXM1 CREB3L3 CRISPLD1 CRISPLD2 CRLF3 CRP CRYGD CSF2RB CSF3R CST3 CST9L CTBS CTSD CUBN CXCL2 CXCL6 CXCR2 CXCR4 CYB561D2 CYP1A2 CYP21A2 CYP2R1 DBH DCT DDR2 DENND2C DENND4B DGAT2 DGKD DHCR7 DIAPH1 DKK1 DNAH1 DNAH2 DNMT3A DOCK5 DOCK8 DPP9 DRC4 DTL E2F4 E2F8 EDEM1 EEF2 EGFL8 EGLN1 EGLN2 EIF2AK1 ELOVL7 EML4 ENG ENPP1 EP400 EPB41 EPB42 EPX ERCC4 ESR1 EXD1 EXOC3L4 FAM234A FANCA FBLN7 FBN1 FBN2 FCGRT FERMT3 FES FGB FGD1 FGFR3 FHOD3 FIBIN FLCN FLG FLNB FLT3 FOXA3 FSCN2 G6PC1 G6PC2 GATA5 GBGT1 GC GCK GCKR GCM2 GFI1B GFPT2 GGT1 GHRH GHSR GIGYF1 GJB2 GLI3 GMPR GNB1 GORASP1 GOT1 GP1BA GP1BB GPLD1 GPT GRAMD2A GRK6 GYG1 HAL HBA2 HBB HGF HGS HK1 HKDC1 HMCN1 HMGA2 HNF1A HNF4A HOXB13 HPD HPN HSCB HSPA9 HSPG2 HTRA1 IDH2 IFRD2 IFT140 IGF1R IGF2BP2 IGF2R IGFALS IGFBP3 IGFBP6 IHH IL17RA IL33 IL5RA INSC INSR IQGAP2 IRS1 ISCU ITGA2B ITGB3 JAK2 JMJD1C KALRN KCNJ5 KDM5B KLF1 KLHDC7B KRT75 LARP1 LCAT LCORL LDLR LEPR LIPC LIPG LOXL2 LPA LPL LPP LRP1 LRP2 LRP5 LRRC58 LRRC75B LRRK2 LTBP3 LY75 LY75-CD302 MAMDC2 MAP3K15 MAP3K4 MAS1 MC1R MC4R MECP2 MED17 MEGF6 MEN1 MEPE MFRP MFSD2B MIP MITF MLH1 MLXIP MOB3C MPL MPND MPO MROH2A MSH2 MSH6 MSTN MYBPC3 MYD88 MYO6 MYO9B MYOC NBEAL2 NBL1 NECTIN2 NF1 NFAT5 NFKBIE NHERF1 NHERF2 NOTCH1 NOTCH4 NPC1 NPC1L1 NPHS1 NPR2 NPR3 NPRL3 NR1H3 NR1H4 NR1I3 NRK OBSCN OCA2 OR10R2 OR6F1 OR6K2 ORAI3 ORMDL3 OSGIN1 PACC1 PADI3 PAH PALB2 PAM PAPPA PAPPA2 PARN PATL2 PCDHGA10 PCSK9 PDE10A PDE11A PDE3B PDZK1 PEAR1 PER3 PFKL PFKM PHACTR3 PIEZO1 PKD1 PKD2 PKHD1 PKLR PLA2G12A PLCD1 PLD1 PLEKHO2 PLIN1 POLE POR PPARG PROS1 PRPH2 PRPSAP1 PRRC2C PRSS56 PTPN11 PTPN14 PTPN6 PTPRH PTPRJ PYGM R3HDM4 RAB32 RASA2 RASA3 RASAL3 RASGRP2 RBL1 RHAG RHOF RIOK3 RIPOR3 RNF10 RNF128 RNF186 RNF20 RORC RPL3L RPS6KB2 RRAD RRBP1 RRM2 RTEL1 RTTN RUNX1 S1PR4 SAG SBNO2 SCARB1 SCUBE3 SEC23A SEC23B SEMA4G SERPINC1 SERPINH1 SF3B1 SH2B3 SH2D5 SHBG SHOX SIGIRR SIGLEC1 SIX1 SIX6 SLC12A1 SLC12A7 SLC12A9 SLC13A1 SLC22A1 SLC22A11 SLC22A12 SLC22A2 SLC22A3 SLC22A7 SLC25A45 SLC26A5 SLC27A3 SLC2A9 SLC30A10 SLC30A8 SLC34A1 SLC34A3 SLC39A5 SLC45A2 SLC47A1 SLC47A2 SLC4A1 SLC5A2 SLC5A3 SLC6A19 SLC7A9 SLCO1B1 SLCO1B3 SLFN14 SLTM SMAD6 SMPD2 SNAP29 SNX17 SPATA33 SPG7 SPHK1 SPIRE2 SPSB3 SPTA1 SPTB SRSF2 SSTR5 STAB1 STAB2 STC2 SUPT5H SVEP1 SYNJ2 TADA1 TBC1D2B TBX5 TCF25 TECTA TERT TET1 TET2 TFR2 TFRC TG TGFB2 THBS3 THBS4 THPO TMC8 TMCC2 TMEM102 TMEM181 TMEM236 TMPRSS6 TNFRSF10B TNFRSF13B TNFRSF17 TNFSF13 TNRC6B TP53 TPCN2 TPM4 TRIM10 TRIM31 TRIM58 TRPM8 TSHR TTN TUBA8 TUBB1 TYK2 TYMP TYR TYRP1 UBA7 UBR2 UGT1A1 UGT1A10 UGT1A3 UGT1A4 UGT1A5 UGT1A6 UGT1A7 UGT1A8 UGT1A9 UMOD UPB1 USP40 VARS2 WASHC2C WNT1 XDH XPO1 ZFAT ZNF12 ZNF229 ZNF234 ZNF770

Column: 41586_2021_4103_MOESM5_ESM.xlsx-SD3-Gene
Genes (28): ABCA1 ABCB4 ALPL CRP G6PD GFI1B GPLD1 GPT HBB HBQ1 JAK2 OR51V1 PCSK9 RGS11 SAG SHBG SLC22A12 SLC2A9 TUBB1 UGT1A1 UGT1A10 UGT1A3 UGT1A4 UGT1A5 UGT1A6 UGT1A7 UGT1A8 UGT1A9
